Paper: PMC11885471
Source: Rummagene, which extracts columns of genes from supplementary tables. Genes are given as human symbols even where the study used another organism, and not in the table's order.

Column: 41598_2025_Article_91700.nxml-Table_1-Gene
Genes (5): ATR TP53 ATM CHEK2 CHEK1
